Paper: PMC8013920
Gene lists read by software from the paper's tables and supplementary files (Rummagene). Names were converted to human gene symbols, whatever the organism studied; row order is not kept.

Column: BCP-87-3835.nxml--Gene
Genes (27): NOS3 CDC42 FN1 ANGPTL4 RBPJ STAT1 PTEN FLT1 VCAM1 MMP14 COL1A1 VEGFC CTNNB1 IGF1 VEGFA SPARC BMP7 GREM1 THBS2 FGF2 CCL2 TIMP1 CASP8 MMP2 HGF COL1A2 HIF1A
